Paper: PMC5438707
Gene lists read by software from the paper's tables and supplementary files (Rummagene). Names were converted to human gene symbols, whatever the organism studied; row order is not kept.

Column: oncotarget-08-28990-s020.xlsx-Supplementary_Table_18-Distal_enhancer_hypermethylation_upstream_regulator
Caption: TF binding motifs whose DNA methylation has statistically significant association with TF gene expression (**Supplementary Data 19**)
Genes (22): TCF7L2, CEBPB, ZNF143, CTCF, NFE2, RREB1, REL, E2F4, PLAG1, NRF1, NR2C2, ZNF263, CREB1, JUN, INSM1, ZNF281, E2F1, GTF3A, PAX5, NFKB1, RUNX1, EGR1

Column: oncotarget-08-28990-s012.xlsx-Supplementary_Table_10-GeneSymbol
Caption: both p-value and adjusted p-value below 0.05 and a minimum logFC value of two (**Supplementary Data 11**)
Genes (230): NCR3, FGFBP2, CARMIL2, SH3TC2, MLPH, NUGGC, ITGAD, TNFRSF9, CXorf65, CD72, CD52, FCRL1, LTB, BEND4, KCNT1, PPP1R16B, FABP4, SLC9A5, CIITA, KCNJ10, ITGAL, CD79A, TNFRSF13B, CD180, SP140, LILRA1, NCF1, HBA1, ABCA12, FCER2, GDPD2, DPEP3, RUBCNL, LY9, CD19, CPN2, BANK1, MAB21L4, CX3CR1, LEFTY2, IRX6, CFP, IRF8, SCIMP, CD244, PTPRCAP, PGLYRP4, MAP4K1, CXCR5, NQO1, SELL, TPO, SCML4, TARP, AJAP1, LILRA3, CAMP, POU2F2, VPREB3, CXCL6, PADI4, CCM2L, P2RY13, PPP1R14D, CHI3L2, CD300LG, POU2AF1, SCN11A, SLAMF6, NIBAN3, COL4A3, TRAF3IP3, PRF1, NPY1R, H2BC21, PF4V1, FAM153A, GPR55, CALHM6, TBX21, C11orf21, CD37, P2RY10, GRAPL, RIBC2, WDFY4, KLHL14, CRIPTO, ITGA2B, AIM2, SASH3, FCRL2, MCOLN2, BTK, IKZF1, PDE2A, HLA-DOB, H2BC5, KCNK1, GPR18, KLRD1, UNC45B, ANGPTL6, SCNN1G, TMEM217, TM4SF19, ZAP70, LILRA4, CDHR1, FXYD3, KBTBD8, ACAP1, B3GNT3, SLC7A11, PARVG, TBC1D10C, KLRF1, KMO, BTLA, TLR10, ACKR5, JPH1, TLR9, ADGRG5, CR2, AGR2, KEL, CD48, KRT79, MYBPC3, CD300LB, CCR6, LILRB1, SPDEF, HBB, RHOH, CIMIP2C, ABHD17C, FCRL6, SIGLEC14, PRKCB, RCSD1, FGR, PAX5, TMC8, P2RX2, EPHB3, NPY5R, BLK, FCMR, GAPT, ADGRE1, TSPAN32, CRHBP, KLRK1, CRB2, TLX1, PLEK, CD79B, IKZF3, ADRA1A, PTGDR, FCRL5, SPATC1, MATK, RIPOR2, MS4A1, DNASE1L3, CHODL, TSPAN1, TXK, FCRL4, ARHGAP9, LILRB5, BCL11A, STYK1, CHRNA5, TNFRSF13C, DCSTAMP, LIMS3, RETN, CD27, EOMES, SIT1, HK3, CR1, TREML2, CD160, OIT3, PARP15, CNR2, IL18RAP, CKMT1B, PTCRA, DOK3, FCRLA, CHI3L1, CD22, SIGLEC5, AIF1L, STAP1, FCAMR, LY86, FGD2, DCANP1, NOX5, CETP, IL34, SLC12A3, P2RX5, CCL2, HBA2, S100A5, SCN4A, SEMA3D, STAB2, SIGLEC11, CD36, ADAD2, MMP12, GPR174, FCRL3, PATL2, MUC13, RASGRP2, COL19A1, NKG7, ARHGAP25, CLEC17A, ZC3H12D

Column: oncotarget-08-28990-s018.xlsx-Supplementary_Table_16-Homeobox_genes_Total_22_genes
Caption: histone protein and three chromatin remodeler protein expressions are also correlated with gene expression (**Supplementary Data 17**)
Genes (29): HOXC9, HOXD1, PAX9, HOXB9, HOXD12, H1-10, HOXB4, HHEX, H3C6, MSX2, TGIF1, HOXD8, HOXA3, PAX6, IRX2, HOXB7, CHD8, PRRX1, H3C4, HOXD11, ZEB2, HOXD13, MACROH2A2, TGIF2, H1-0, HOXC4, HOXA1, H2AX, PAX8

Column: oncotarget-08-28990-s018.xlsx-Supplementary_Table_16-Epigenetic_enzymes_Total_34_genes
Caption: histone protein and three chromatin remodeler protein expressions are also correlated with gene expression (**Supplementary Data 17**)
Genes (32): KDM5C, HDAC9, PRDM1, PRDM5, CHD1, MGMT, CHD7, EYA4, HDAC5, KDM5A, NIPBL, PRDM2, CARM1, HDAC11, KDM6A, SETD3, SIRT7, TDG, HDAC1, PRDM8, PRDM16, KDM5B, MGA, CHD5, HDAC7, BPTF, IDH1, MECOM, PRDM6, ALKBH3, UHRF1, EYA2

Column: oncotarget-08-28990.nxml--Gene_symbol
Caption: in different gene subregions and the number of genes corresponding to these probes. Table **2**  Top twenty hypermethylated and hypomethylated CpG sites in known genesHOXD9ZNF729PRKCBADAMTS16NTMGJD2YBX3P1RNF219-AS1CCNA1TCERG1LDRD5LIN28BKLRG2HOXC13-ASPRRX1IRX4HOXD8KCNA3TBX20ZNF382PIK3CDEN1BTBD16GTF2IRD1ANXA5IQCECARD11ADCY3SLC45A4SPRED1PSMG3CCR7AHNAKPARP4CCL26ADAP1AHRHDAC4PTPRN2
Genes (36): BTBD16, IRX4, ADAMTS16, ADCY3, KLRG2, NTM, TBX20, ANXA5, IQCE, AHNAK, TCERG1L, GTF2IRD1, ADAP1, EN1, PARP4, DRD5, SPRED1, CARD11, PRRX1, CCR7, GJD2, HDAC4, PTPRN2, HOXD9, ZNF729, HOXD8, CCNA1, AHR, ZNF382, LIN28B, KCNA3, PSMG3, PRKCB, PIK3CD, CCL26, SLC45A4

Column: oncotarget-08-28990-s019.xlsx-Supplementary_Table_17-Unnamed_2
Caption: case of hypermethylated, 914 distal enhancer probes showed statistically significant correlation with gene expression (**Supplementary Data 18**)
Genes (481): PCDHA8, TBXT, MCF2L, CDH22, NSA2, TBCEL, HLTF, TNFRSF19, CDIPT, ZNF541, FAM117A, ZNF467, PCDH10, VSTM2B, CNMD, ZNF790, DCLRE1C, CHIA, POPDC1, CD44, BEND5, EML1, ZFP82, VIPR2, SLC4A10, CALCB, PCDHA9, RTN1, DEPDC7, SLC8A3, ZNF324, SEPHS1, ZNF329, ZNF486, FLT1, ZBTB10, CEP120, ZNF682, PLG, LHX9, VAT1L, ZBED3, MYT1L, SCGB3A2, IRX1, KLHL1, CELF6, CACNG3, LRRC27, NDN, CPA3, ZNF470, GYG1, PDE10A, KCNK9, ZNF254, UFL1, SGCG, TMEM170B, RANBP17, SPATA13, MPL, AP4S1, IRX2, MAN1A2, MAFB, GOLGA7, PCDH17, GNAO1, HEXB, SCG2, NRP1, ZNF382, SLC38A11, GALNT11, GDNF, FIGN, HFM1, GRIA1, SAMD3, RRH, CRHBP, HSPA14, HSPA8, SIX6, CCL27, PDE8B, FZD10, CHST12, NIM1K, ALDH1L2, ZNF665, PDK4, CLEC14A, LRRC52, ZNF326, ZNF135, TGM3, SPATA19, TERF2IP, TMEM196, PADI6, XKR4, PCDHB1, SLCO5A1, SP4, BNIP3, PTX3, DIPK2A, PDE6B, HAND2, ADAD2, INSIG1, PPP1R16B, OR5V1, MTNR1A, HSD3B2, ANGPTL3, ZNF391, ZNF670, SLC24A3, IL1B, PCDHA7, ZNF676, HSPA4L, PPP2R3A, C20orf202, ZNF98, PAMR1, FAM76B, BIVM, HBS1L, NELL1, ADRA2C, STC2, RAPGEF4, SLC6A3, KCNJ12, TIFA, AKTIP, ASTN2, ZNF737, HEATR3, ZNF544, NPAP1, SPMIP10, AGTR1, TRIM25, GPR150, LRRC4B, SETMAR, KCNAB1, ZNF507, PDCD2, GPR135, ELOVL2, ZBED11, FZD8, LRRTM1, RNF182, ABCA8, PHACTR1, PDCD4, AKAP7, KDM4E, SPCS3, ZSCAN23, LIN28B, OR12D2, FAXC, MESP1, AGBL4, C7, CNTN4, PNLDC1, ZHX3, ANKRD31, SP8, HADHB, ZNF732, ZNF536, TMEM121B, UBE4A, SLC18B1, TXNDC15, ZNF568, ACTA1, UBTF, ZNF681, CFAP418, PLCXD3, NOS1, PCDHB2, ZNF208, ABCB5, TAC1, ZSCAN1, RUNDC3A, SPSB4, CARTPT, ASTN1, PEG3, SLITRK5, ANK1, MGAT5B, ACAD8, RBP1, SH3GL2, UBTD2, NKX2-3, ZNF257, OXGR1, TPCN1, ZNF415, ZEB1, PLBD2, NKX2-2, HOXB4, LARP7, CCDC152, SNTG1, LAMA2, PRKN, GPR45, RNF17, C5orf47, KCNA2, FAM241A, ASB5, STK32B, RBFOX1, DDR2, MAGEL2, CPB1, GRB10, ZNF677, ZNF85, TP53INP1, CPQ, PTPRS, BMPER, ERCC6L2, RBM19, TAC4, MOCS2, BBIP1, LDLRAD3, LRIT3, SLC35F4, SMIM21, ZNF510, FBXO21, CRH, ABCC12, PBX1, ZSCAN12, FOXA2, C6orf118, NLGN1, EVC, PDHB, GALNT8, PCDH9, ZNF366, FJX1, PACRG, AP2A2, SNTG2, ACOX2, LPA, KAT6A, ZNF43, ZNF431, NPPB, KIZ, IFFO1, PEX5L, EVC2, SOX17, SLC23A1, RGS22, OXCT1, SDSL, TAS2R40, UBE2QL1, PDE1C, GHRH, ZNF835, ZNF71, UHMK1, SYT3, GLT1D1, CMKLR1, PLSCR4, SCRG1, CRMP1, ENPP6, COCH, NPY, OPRK1, C1D, TTC3, NEK1, GPM6A, ADAMTS16, PTPRG, SELENOP, PCDHA12, TSPYL5, CYP46A1, JAKMIP3, ZNF652, ZNF813, DPP6, WDR17, ZNF493, SNRK, TM4SF18, NANOS1, HOXD4, SGK1, GPR158, GPR162, ICE1, RNASE6, CPLX2, HTR1E, PCDHAC1, PKIG, ELAVL4, CD302, NRSN2, NRSN1, BHLHA15, PCDHA11, HOXD3, JMY, HHEX, RAPGEF5, ZNF738, CEP15, COL4A1, SPMIP4, NSG2, NR5A2, ZNF566, CMA1, PCBP3, TM4SF4, NSG1, SLC12A5, PDE7B, TNRC6C, TENT5C, LRTM3, GRB14, MCF2L2, TCERG1L, COL4A2, C6orf89, C6, KRABD3, C8orf34, CES1, NNT, GCG, JADE2, TNRC6A, C14orf132, SLC9A9, CPEB4, MEIS1, TMEM74, SLC22A1, CNTNAP4, FGF14, GGA2, DZIP1L, HPF1, RPS6KA2, RBM20, ATP6V1E2, NKAPL, WASF3, UBE2D4, CCDC126, IL17F, SIM1, MYOC, SORCS1, TFEB, ZNF260, GRIK2, PRR18, OR1A2, SNRPN, CCND2, AQP1, GCNT4, BMP3, GPR63, ZNF506, EPB41L5, ZNF829, ATP6V0E2, POU3F3, PLTP, ZNF429, CCDC39, HAND1, ZNF626, ATG2B, GDF7, RAG2, ACKR2, CCNG1, METTL21C, TREML1, KCNIP1, KCNB2, PKIB, PPP1R42, RASL10B, ZNF418, ZNF90, PCDHAC2, OR8D4, SEC14L1, RNF170, ZKSCAN2, ATP13A3, NMT2, SNX13, FBXO31, C1QTNF9, DACH1, GFAP, UCMA, TREM2, ASPDH, ZSCAN18, GKAP1, WWOX, SCAND3, DUSP1, GHR, CACHD1, DCANP1, CA4, NME9, ADHFE1, RIMS4, CCDC82, ECRG4, SBSPON, SPATA4, DEFB124, PGBD1, ADGRB1, NOVA1, TECTA, TARM1, CBX5, RB1CC1, PRKD1, FBXO8, ZNF93, UBL3, DYNC1I1, CCNC, GLRA3, CNST, ZNF331, NALCN, KLHL33, IL22RA2, EVL, LMX1A, ATP8A2, PGPEP1L, ANK2

Column: oncotarget-08-28990-s019.xlsx-Supplementary_Table_17-Unnamed_11
Caption: case of hypermethylated, 914 distal enhancer probes showed statistically significant correlation with gene expression (**Supplementary Data 18**)
Genes (988): FBL, MED4, CDC42BPA, PLA2G10, ADORA2B, SLC16A5, CORO2A, LIPH, FAM177A1, SCEL, IARS2, YY1, SERPINH1, LARP4B, IARS1, FGD6, SENP2, FFAR4, CUX1, LMBR1, CDC42BPB, TRIP4, ABCA12, HES2, OASL, TNIK, HSPA14, MINDY2, MUC4, BMAL2, EIF2AK1, DEPTOR, ABHD11, CD44, GALNT7, ENO1, ATG4B, FHAD1, FBXW10B, TMEM267, CYRIB, CALML5, GTF2B, RNPEP, JRKL, PLCD3, PTS, CYP2C19, MEAK7, BLID, NPAS2, LMO7, CSNK1D, NQO1, TRIM16, SH3RF2, NCBP2AS2, RASA3, MRPS17, EXO1, TMEM144, FNDC4, XKR9, BZW2, ADAM9, UGT1A8, SHISA2, CBR1, BAIAP2L1, SF3B2, RAB5A, ABLIM3, ATP2C1, SERPINB1, RUNX2, SLC35F2, COLEC10, ZNF518A, LRATD2, UVSSA, HAS3, CA12, ARMC7, MTHFS, UACA, CPOX, NT5C, FCHO2, NUDT5, MOB2, WNT5A, DPP9, TRMT6, MED21, RO60, PLOD3, MCMBP, TK1, ARHGAP32, DHRS3, SLC35F6, PRAP1, EXPH5, TMEM182, CCT5, CLCN1, SUN1, SLC5A3, MSMO1, IPO7, RAB2A, SH3BP2, MUC2, ESRP2, PIAS3, C9, TRIM47, ATAD1, HEATR1, MET, MMP14, TRIB1, NME2, TOB1, STEAP1, SMYD5, SPSB1, CCDC61, XRCC2, TRIP13, TMBIM4, RAD18, TIMCC, CCDC59, MELTF, NFATC2IP, SLC22A14, CD82, CMC2, ASB6, SLC25A48, EPHB4, UBE2Q1, YWHAZ, HGS, NUDT15, SLMAP, ABCC10, NT5C2, PRC1, POMP, PRPF18, SOX4, ANKRD27, PLEKHA7, PLEKHA6, UGT1A6, GPR20, BARD1, ARF4, TRIM65, DUS4L, CCT6A, SKA3, RPL18, CALM2, HSD17B7, FAR1, TGFB2, WDFY1, MRPS35, TOMM6, SLC16A3, POGK, EIF5B, SHB, CDK11B, DTL, PRRG4, TBX4, DDX19B, RRP7A, TLN2, CLTA, PFKP, TACSTD2, LIN9, DYNC1I2, RPS27L, CCT7, SLC39A11, RAB22A, PTPN14, WASHC5, DCAF10, JPT1, TSPO, NOL10, CAV2, INPP5A, TMCO1, INTS8, ELOC, GTF2IRD1, NUP85, SDC1, MALL, MRPS10, ANKLE2, ARHGAP42, TES, MED10, PRMT2IP, SPAG1, AP1S3, LRP5, TULP3, CENPF, GPN1, HTR1B, TMEM68, ZIC2, ARHGEF16, PPP2R2A, GNRH1, ARPC3, SMURF1, KRTAP5-1, NUP205, GINS1, CHRAC1, RER1, SMCO2, NUMB, RND3, B4GALNT3, ATP5PD, KATNIP, ATP2C2, CDC42EP4, DCUN1D2, UBE2I, CTAGE4, TSLIG1, FAM81A, DSPP, VIL1, VEGFA, ZNF410, IGFBP3, C1GALT1, RSRC1, SERPINB6, GK5, TP73, ENY2, EFNA3, ASL, TTYH3, TPM1, ERO1A, ABCC3, SMCO1, ENTREP3, BPNT1, SNX33, CHML, CYP2W1, OMA1, PPP1R3G, UBC, CIMIP1, GSDMC, FN3KRP, NACC1, DEDD2, HSP90AA1, MACC1, SPACA4, COG4, PCBP1, EFNA5, CDKN1A, SPRED2, DDIAS, PNPLA2, EPN3, RALB, ETV4, SMIM15, PPP1R7, PTGS2, TSN, SBF2, USH1C, PDXDC1, ACRV1, GRWD1, NUDT4, NCAPG, DDX1, KLF6, PAXIP1, MYPOP, ZC3H11A, MFSD2B, ANAPC1, DERA, PNMA1, ARAP2, TIMM50, DOCK1, H3-3A, NTAQ1, EIF5, AKR1C3, LMO4, USP10, IGF2BP2, NOM1, RHNO1, PYGB, FAM114A1, ITGB5, RBM8A, TSEN15, ANKIB1, RNF32, TRAK1, PHF20L1, TAX1BP1, GTF2F2, CNIH1, CCNK, MYO6, SUPT5H, PIBF1, IFNL3, SHH, PSMA5, CWC15, RRM2, QSOX1, GALNT12, AFG2A, NEK2, SETD4, ZMYM5, ANXA2, HOXA10, PIGL, PSMG3, TFAP2A, SGO1, CYTH2, IER5, NAT2, PSMD2, SMG7, CIRSR, ASAP2, UBE2Z, SACK1A, FASTKD4, FBXO39, RNF149, SIGMAR1, RAD21, SLC10A5, PRELID2, MUC1, POC1B, SOWAHC, PERP, WNT7A, RCCD1, IKZF2, CDR2L, DERL1, TLK1, TP53BP2, SLC35B2, REP15, ENC1, ARHGAP27, SF3B3, RECQL5, DARS1, ARPC1A, EFNB2, HS1BP3, CCDC91, UGT1A9, LEO1, MYO1E, INAVA, CAPRIN2, ZDHHC6, SOX21, ZBTB7B, KPNA7, NDUFAF6, PCDH1, SUDS3, PPIA, PDP1, GPR153, PKM, ARHGAP26, OSBPL5, RAPGEF3, WIF1, AHCTF1, ZDHHC11, NCAPG2, CELSR1, ZNF695, GSDMA, EXOSC1, IGFBP1, RTN4, SULT2B1, STK38L, PLAT, QTGAL, BYSL, UCHL5, SFTPA2, SOX9, FKBP4, FSCN1, IVNS1ABP, NHSL3, PNPT1, SLC30A1, CDK11A, POLB, MGST3, COX4I1, BHLHE40, MNT, ITGB6, SH3RF1, LIMA1, TRIM40, DNAJC11, EIF5AL1, NAT1, EFCAB11, IFT54, ESPN, CACNB1, NDRG1, TBL1XR1, LETM2, NAPRT, GTSE1, HOXB5, RNF2, ARFIP1, IGSF9B, VDR, CFAP300, NKX6-2, PTK2, EDEM3, NUDCD1, CREG2, NPTX1, BIRC5, PCID2, STX6, SIX1, RNF141, C4orf36, SLC2A5, SINHCAF, DCPS, MBOAT2, STAMBPL1, CDK7, SIPA1L1, LRPPRC, IL7, MICALL2, TRIM10, LTBR, CLDN4, AGO2, CYP26A1, NAB1, TMED3, SNAPC1, YARS1, PMM2, DUSP6, AOPEP, USP3, GSK3A, PRELID3A, XRCC5, TFDP1, SF3B6, GBP2, PHLDA3, OTUD6B, CDCP1, LAMB3, IQCE, ZDHHC7, POFUT2, HOXA13, SACK1D, ATAD2, EEF2KMT, RBM12B, HOXA11, CDCA2, UBAC2, THAP4, BOLA2, XPO1, KRAS, YOD1, PSMC6, TYW1, UBALD2, HYPK, SUGCT, PRAC2, ZC3H18, MFSD2A, COG3, CARS1, TCF7L2, MAL2, RNF207, CDH1, DKK4, RAB38, IPO9, LRRFIP1, POMT2, ADAM10, IL36B, DSCC1, UBE3C, CHCHD7, RAG1, NDUFS6, EIF4G1, KDELR1, LETM1, CD58, LAMA5, INTS13, CARS2, ANGPT2, SQLE, PKN2, BRI3BP, CCDC70, FDPS, TAF2, CANT1, RXFP3, SYNGR2, NDUFB9, FRMD5, CDKN3, CRIPT, ZC3HAV1L, SRP68, TMEM248, AGR3, MND1, ZFAND2A, TMEM120A, GRIN2D, MRPL58, TMEM45B, MYO1C, RNF121, RAC1, TRIM26, CHEK1, RPS24, SLC1A1, CLINT1, GRHL1, THOC7, PPP1CB, SERF2, PACS2, ANKRD28, EPHA1, FAT1, SMPD2, BIN3, PHC2, POU2AF2, ACBD3, EIF4A3, TFRC, EDAR, UBAP1, DNAAF11, CCDC6, ARHGEF5, ANKRD10, TUBAL3, CREB3, TRPM4, GRHL2, PITRM1, GCNT3, FARP2, ARHGAP21, KLHL36, TMEM14C, TYW2, RYK, FOXQ1, CLK2, SCNN1A, RAB1A, TMEM54, CD109, TMEM43, EPHA4, MAP3K13, RAE1, DNTTIP2, NDNF, TTLL12, MYL10, RBP3, DDX10, PLIN3, FLAD1, CTSV, PROSER1, MCFD2, TMEM214, VCF1, LGALS3, MECR, TMEM185B, TPRG1L, SAP30BP, PRXL2B, PCDH7, MMEL1, ITGA6, SLC12A7, ADIPOR2, RSPH3, TRAPPC9, FOXM1, CPNE7, NECTIN1, SHOX2, PIGC, TANC1, PDLIM1, PUS1, POLR2K, FHDC1, CMSS1, WRNIP1, CACYBP, NIT2, COPS2, SLBP, PPP1R11, ECT2, TLCD3A, HES5, HJURP, GORASP2, ATG16L1, PLEKHF2, SPTBN1, KIF18B, HNRNPU, ARHGEF28, DLG5, TPD52, DHX15, PLCB4, GTPBP4, AGR2, MAP3K19, ERBIN, ACVR1, AK2, TBC1D2, LLPH, AK4, TMSB10, CDC73, WSB2, NSMCE2, COPB1, EPHB3, CAPRIN1, CASZ1, SP3, TATDN1, NUP54, UHRF1, ANLN, CASP7, MFSD11, TMEM41A, CNOT2, MAFK, TMEM44, NGEF, TNFRSF10B, CPSF3, NSD2, BCO1, ZNF526, CSNK1A1, CPN2, HIKESHI, MLPH, LIME1, PLPP4, RUSC1, CYP2C9, NDUFA10, NME1, MRPL13, HSPA1A, THADA, NET1, EFR3A, TESMIN, UCHL3, APLP2, TAF1B, MRPL21, HMGA2, MMS19, EMC2, TRIM31, WDR20, CHMP1A, FAM91A1, ERCC5, GPATCH2, VIRMA, MTERF3, DCLRE1C, NUDT14, ZCCHC9, TPD52L2, SPRY2, EXOSC3, MED20, CTAGE15, BTBD10, NELFCD, ADAP1, ASS1, SCIN, RHOF, CPZ, MRM2, IRS1, CYCS, LMNB2, PRDM10, HPCAL1, ZBED2, ABHD4, FOXC1, BLZF1, COA6, SBDS, TPMT, C8orf76, TRIM8, PGAM5, GLB1L2, PARP4, ZDHHC3, RAD54B, SERINC2, ELF5, SHROOM3, ITGB4, PLXNA1, NELFA, DOLPP1, CST6, KLF3, ENDOD1, PITX1, ZFAND6, ZNF623, ACSL5, MRPL36, MTBP, CLPTM1L, AJUBA, EIF3M, ZNF572, LRTM2, CATSPER1, TMEM143, CENPN, SGPP2, UTP25, CD9, COPG1, ZIC5, RPE, TMEM41B, GALNT4, PLEKHG6, DYNC2I1, NSUN2, GLRX3, IKBKB, COX7B2, ATP1B1, ZNF565, DOP1B, ACOT4, UGT1A10, NOB1, WRAP73, KBTBD11, ALS2, ILKAP, MESD, PON2, SACK1E, RBM34, METTL2A, H3-3B, CYB5B, MTHFD1, TBC1D31, CDK6, KIAA2013, TOR1B, MICAL2, ACHE, CCT2, ANXA3, DNAJC2, ABHD17C, TM2D2, ATP2A2, KLF5, GJB6, TNS4, GRTP1, GLUD1, MCM8, PTDSS1, TNFRSF1A, PABPC1, DPY19L4, ELF3, PARD6B, KCTD3, TOMM5, EMC8, TMOD3, PPIF, WASL, MAP4K3, THUMPD2, GLRX2, NADK, TM9SF3, DNAJA2, TCF12, BTF3, VTI1A, GPATCH1, GTF3C3, CLCA4, RPP21, EVX1, CUL4A, ZNF703, SUMO2, ABLIM1, C6orf132, PKP1, BAIAP2, PAIP1, METAP1, ANO7, PYGO2, ZCCHC14, ANKMY2, GPD2, PSCA, TBCE, FOXL1, LDHAL6B, BRIX1, SCAMP2, FUBP3, TOP1MT, BAG3, IAH1, SLC45A4, NTMT1, ARHGAP11B, GFPT1, NUDCD3, RNF7, AMIGO2, GSDMD, KIF24, FZD6, GNE, VEZT, TRABD2A, GAN, MRPL42, GALNT5, SH3GL1, GBP3, VANGL1, CDC16, CTTN, CDC50B, EIF3B, MITF, GGPS1, MROH6, ACTL6A, LARP6, RFLNA, STK3, REEP4, SPTLC1, RAPGEFL1, VAMP3, ZBTB7A, WDR45B, SLC20A1, AKR1E2, STX10, LAMTOR5, HELLS, TRIM15, DCAF13, STX16, ANKRD33, PCNA, TSPAN5, MOGAT3, HSPH1, ST14, PIWIL1, RNF39, CEP72, CTAGE6, SOWAHB, TSC22D1, UFM1, EIF3H, STK24, NDFIP2, ASPH, DENND2B, POM121, LFNG, TSPAN15, SLC25A26, SDR16C5, ZMYM2, GNPDA1, CAPNS1, ZC3H3, SEC61G, XAF1, OGDH
